Paper: PMC10865249
Source: Rummagene, which extracts columns of genes from supplementary tables. Genes are given as human symbols even where the study used another organism, and not in the table's order.

Column: mmc5.csv--Symbol_up
Genes (201): AASDH ACAT2 ACE ACP5 ACTA1 ACTBL2 ACTC1 ACTG1 AFTPH ALAD ALDOC ANG ANK1 ARL6IP5 ARMC6 ARPC5 ATP10B ATP5MG ATP5PF ATP6V0C ATP8A1 ATRN ATXN7 BROX BSG C5AR1 C7 CA1 CA3 CAP1 CAPNS1 CASQ1 CCDC80 CCL14 CD46 CD55 CD5L CD9 CDK8 CFAP20DC CFP CHMP6 CLDN5 CLEC1B CLTB CMTM6 CNN2 CNTN1 COL18A1 COX4I1 COX5B COX7A2 CROCC CST6 CTSH CXCL16 CYP27A1 CYP2F1 CYP4F11 DDAH2 DDT DNAI4 DOCK7 DUSP3 EARS2 ECI2 EML6 ENG EPHA1 EXOC3L4 FAM114A2 FASN FBN1 FCER1G FERMT3 FREM3 FSTL3 FUT5 GCLC GET3 GNG11 GOLGA8A GOLGA8B GP1BA GPD1L HAMP HBQ1 HEBP1 HECTD4 HLA-A ICAM1 IGF1R IGFBP4 IGFBP6 IGL IPO5 IST1 ITGA2B ITGA6 ITLN2 KIAA0513 KRT31 KRT86 LAMTOR1 LCN2 LCP2 LGALS1 LGALS3BP LGALSL LMAN2 LPCAT2 LRRC59 LYZ MANF MAP2K2 MAPRE1 MB MCMBP MDH1 MMP14 MYO9B NAPRT NCAM2 NHERF1 NINL NME2 NNT OSTF1 PARK7 PCBP2 PDCD10 PDE7A PDGFA PGM1 PGRMC2 PI4KA PLEKHF2 PLEKHG4 PLXNA4 PPP1CA PPP1CB PPP1R9B PPP2CA PRDX2 PRG3 PRKAR2A PRSS1 PSMB9 PSMD7 PSMF1 RAB6B RAP1B RARRES2 RDH11 RNF123 RNF40 RSU1 RTN4R RYR2 S100A6 S100A8 S100A9 SCYL2 SEC22B SEPTIN11 SH3BGRL SIGLEC9 SLC4A1 SLIT3 SLPI SPRR2E SRI ST6GAL1 STK38 STOM STXBP2 SYK TEX2 TF TIMD4 TIMP1 TKT TNFRSF1A TNFRSF21 TNFSF15 TPI1 TPM1 TPM4 TPSB2 TPT1 TREML1 UFM1 UNC5C UROD VDAC1 VEGFA VMP1 YWHAQ ZFHX3 ZNF350 ZYX

Column: mmc5.csv--Symbol_down
Genes (184): ACHE AGBL5 AGT AHSG AKT1 ANGPTL6 APOM ARHGAP45 ARPC2 ARPIN ASAP1 ASXL3 ATM C11orf97 C12orf42 C4B CA13 CACNA1A CACYBP CARMIL2 CCS CD247 CD37 CEMIP2 CEP192 CFHR5 CHAMP1 CHD1 CHRNA4 CHST7 CLASP2 CLIC3 CLU COL1A1 COL22A1 COLEC10 COLEC11 CP CPM CPN1 CPT1C CRISPLD2 CRKL CTSH CYB5R1 CYP2B6 DAB2 DDX3X DEFB112 DNAH8 DNAJA2 DOCK10 DRC7 DYNLL2 ECM1 EHD3 EMILIN1 F13A1 FBN3 FGA FGB FGG FGL1 FHOD1 FLG2 FN1 GAPVD1 GNPTAB GP5 GPLD1 GPX1 H1-3 H2BC1 HLA-A HLA-DRA HMBS HP HPSE HS6ST3 HSPA9 ICAM3 IFT74 IGFALS IGFBP4 IL12B INF2 IRX3 ITGAL ITIH2 ITIH3 ITPR3 JUP KALRN KBTBD2 KEL KLHDC3 KMT2A KMT5B KPRP KRT36 KRT4 KRT74 LAMTOR5 LRCH1 LTA4H LZIC MAPK13 MARS1 MCM2 MDK MFGE8 MPIG6B MS4A1 MUC4 MYO5B NCEH1 NES NFKB1 NHLRC2 NT5E OLFM4 PACSIN2 PAPOLA PDE5A PDIA6 PDLIM5 PER3 PHB1 PHOSPHO2 PKHD1L1 PLCH1 PLD5 PLEKHO1 PLPBP PLS3 PLTP POGLUT1 POTEH PPIB PPP6C PRKAR1A PRKCA PRKDC PRSS3 PSMA1 PZP RAB3D RFTN1 RNF103 RPS6KA3 SDCBP SEC14L3 SERPINA10 SERPIND1 SERPINF2 SPOCK2 SSH3 STAT3 STEAP3 STIM1 STK4 STX1A STX7 SYNCRIP SYTL4 TACSTD2 TAOK1 TBCB TMEM126A TNIK TPM2 TSLIG3A TUT4 TYMP UBA7 UMOD UNC5A UQCRC2 VBP1 VCAM1 VWF WAS ZC3HAV1L ZNF462

Column: mmc5.csv--phospho
Genes (208): AAK1 ABCF1 ABLIM1 ACTB ACTBL2 ADCY6 ADD1 ADD2 AKNAD1 AKT1 AMPD2 ANKS1A ANXA1 APEH APOA1 APOBR APOC3 ARHGAP30 ARRB1 ATP2A2 ATP7A C1orf56 C4BPA C5 C8orf33 C9 CCAR2 CCDC6 CCDC9 CCL2 CCL28 CCM2 CCRL2 CD40 CD5 CDC42BPB CFH CFL1 CLEC2L CLU CP CTDSPL CTTN DAAM1 DAB2 DENND4A DMTN DOCK10 ECM1 ECM2 EDAR EEF1D EFR3A EIF4B EIF4G3 EIF5B ELMO1 EPB41 EPS15 F11R F2RL3 F5 FBLN1 FCER1G FCHO2 FCN1 FERMT3 FGA FGB FGD3 FGG FGL1 FHOD1 FKBP15 FLNA FNBP1L FSIP2 FTL GAL GAPDH GEMIN5 GMIP GP1BB GSK3B GSN GYPA GYPC H1-3 H1-4 HBA2 HBB HEG1 HLA-B HSPB1 IFT88 IGF2 IGFBP3 IPCEF1 ITGA2 ITGA2B ITGAL ITGB1 ITGB1BP1 ITIH1 ITIH2 KIF25 KMT2C KNG1 KRT13 KRT14 KRT27 KRT5 LMNA LPIN2 LRRC47 LYN MAP1B MAP2K2 MARCKSL1 MICAL3 MLLT6 MS4A1 MTDH MYL6 MYLK MYO1C MYO9B NACA NEXN OSBP PARD3 PDAP1 PGRMC1 PIEZO1 PKM PKN1 PMS1 PPP3CB PRG4 PRKAR2A PRKCD PTPN12 PTPRC PTPRJ PUM2 RAB12 RAB6A RABGAP1 RABGEF1 RALBP1 RASA3 RASGRP2 RETREG2 RHBDF2 RMDN3 RRAS2 RSU1 S100A8 S100A9 SERINC1 SERPINC1 SERPINF2 SIPA1 SLAIN2 SLC12A7 SLC2A4 SLC43A2 SLC9A1 SNAP23 SPECC1 SPTA1 SPTBN1 STAMBP STT3B SYTL4 TAGLN2 TBC1D5 TBXA2R TC2N TEKT3 TLN1 TM4SF1 TMEM40 TNFAIP8 TNFSF12 TNRC18 TPI1 TPM4 TRIM21 TRPC6 TUBA1B TUBA1C TUBA4A TUBB1 TXN TYMP UBC UBE2V1 UCHL3 USP4 VAMP5 VAPB VTN VWF WDR44 ZNF185 ZNRD2 ZYX

Column: mmc5.csv--symbol_up_down
Genes (382): AASDH ACAT2 ACE ACHE ACP5 ACTA1 ACTBL2 ACTC1 ACTG1 AFTPH AGBL5 AGT AHSG AKT1 ALAD ALDOC ANG ANGPTL6 ANK1 APOM ARHGAP45 ARL6IP5 ARMC6 ARPC2 ARPC5 ARPIN ASAP1 ASXL3 ATM ATP10B ATP5MG ATP5PF ATP6V0C ATP8A1 ATRN ATXN7 BROX BSG C11orf97 C12orf42 C4B C5AR1 C7 CA1 CA13 CA3 CACNA1A CACYBP CAP1 CAPNS1 CARMIL2 CASQ1 CCDC80 CCL14 CCS CD247 CD37 CD46 CD55 CD5L CD9 CDK8 CEMIP2 CEP192 CFAP20DC CFHR5 CFP CHAMP1 CHD1 CHMP6 CHRNA4 CHST7 CLASP2 CLDN5 CLEC1B CLIC3 CLTB CLU CMTM6 CNN2 CNTN1 COL18A1 COL1A1 COL22A1 COLEC10 COLEC11 COX4I1 COX5B COX7A2 CP CPM CPN1 CPT1C CRISPLD2 CRKL CROCC CST6 CTSH CXCL16 CYB5R1 CYP27A1 CYP2B6 CYP2F1 CYP4F11 DAB2 DDAH2 DDT DDX3X DEFB112 DNAH8 DNAI4 DNAJA2 DOCK10 DOCK7 DRC7 DUSP3 DYNLL2 EARS2 ECI2 ECM1 EHD3 EMILIN1 EML6 ENG EPHA1 EXOC3L4 F13A1 FAM114A2 FASN FBN1 FBN3 FCER1G FERMT3 FGA FGB FGG FGL1 FHOD1 FLG2 FN1 FREM3 FSTL3 FUT5 GAPVD1 GCLC GET3 GNG11 GNPTAB GOLGA8A GOLGA8B GP1BA GP5 GPD1L GPLD1 GPX1 H1-3 H2BC1 HAMP HBQ1 HEBP1 HECTD4 HLA-A HLA-DRA HMBS HP HPSE HS6ST3 HSPA9 ICAM1 ICAM3 IFT74 IGF1R IGFALS IGFBP4 IGFBP6 IGL IL12B INF2 IPO5 IRX3 IST1 ITGA2B ITGA6 ITGAL ITIH2 ITIH3 ITLN2 ITPR3 JUP KALRN KBTBD2 KEL KIAA0513 KLHDC3 KMT2A KMT5B KPRP KRT31 KRT36 KRT4 KRT74 KRT86 LAMTOR1 LAMTOR5 LCN2 LCP2 LGALS1 LGALS3BP LGALSL LMAN2 LPCAT2 LRCH1 LRRC59 LTA4H LYZ LZIC MANF MAP2K2 MAPK13 MAPRE1 MARS1 MB MCM2 MCMBP MDH1 MDK MFGE8 MMP14 MPIG6B MS4A1 MUC4 MYO5B MYO9B NAPRT NCAM2 NCEH1 NES NFKB1 NHERF1 NHLRC2 NINL NME2 NNT NT5E OLFM4 OSTF1 PACSIN2 PAPOLA PARK7 PCBP2 PDCD10 PDE5A PDE7A PDGFA PDIA6 PDLIM5 PER3 PGM1 PGRMC2 PHB1 PHOSPHO2 PI4KA PKHD1L1 PLCH1 PLD5 PLEKHF2 PLEKHG4 PLEKHO1 PLPBP PLS3 PLTP PLXNA4 POGLUT1 POTEH PPIB PPP1CA PPP1CB PPP1R9B PPP2CA PPP6C PRDX2 PRG3 PRKAR1A PRKAR2A PRKCA PRKDC PRSS1 PRSS3 PSMA1 PSMB9 PSMD7 PSMF1 PZP RAB3D RAB6B RAP1B RARRES2 RDH11 RFTN1 RNF103 RNF123 RNF40 RPS6KA3 RSU1 RTN4R RYR2 S100A6 S100A8 S100A9 SCYL2 SDCBP SEC14L3 SEC22B SEPTIN11 SERPINA10 SERPIND1 SERPINF2 SH3BGRL SIGLEC9 SLC4A1 SLIT3 SLPI SPOCK2 SPRR2E SRI SSH3 ST6GAL1 STAT3 STEAP3 STIM1 STK38 STK4 STOM STX1A STX7 STXBP2 SYK SYNCRIP SYTL4 TACSTD2 TAOK1 TBCB TEX2 TF TIMD4 TIMP1 TKT TMEM126A TNFRSF1A TNFRSF21 TNFSF15 TNIK TPI1 TPM1 TPM2 TPM4 TPSB2 TPT1 TREML1 TSLIG3A TUT4 TYMP UBA7 UFM1 UMOD UNC5A UNC5C UQCRC2 UROD VBP1 VCAM1 VDAC1 VEGFA VMP1 VWF WAS YWHAQ ZC3HAV1L ZFHX3 ZNF350 ZNF462 ZYX
